Gene lists read by software from the paper's tables and supplementary files (Rummagene). Names were converted to human gene symbols, whatever the organism studied; row order is not kept.

Genes (9): ACTA2, BAX, CDKN1A, EGR1, FDFT1, GDF15, LDLR, LY6H, TGFBI
Column: 13550_2019_500_MOESM1_ESM.docx-0-Table_A1_qPCR_validation_of_microarray_data
Caption: A significant effect on gene expression levels was observed in GOT**1**  Table S1. qPCR validation of microarray data. (DOCX 14 kb)

Genes (16): ANXA2, CDX2, FH, GDF15, ID1, KDM5B, LIN28B, MYC, NR0B2, PARP1, PPARG, PPARGC1A, PPP5C, RNF2, SATB1, SKI
Column: 13550_2019_Article_500.nxml--Upstream_regulator
Caption: Several of the detected pathways are known to be involved in cancer development (e.g., PI**3**)  Predicted upstream regulators affected in GOT1 tumors after 177Lu-octreotate therapy with primingGDF15PPP5CSATB1RNF2FHp53ANXA2MYCPPARGC1AKDM5BPPARGPARP1SKILIN28BID1CDX2SHPmir-140

Paper: PMC6426909
